Paper: PMC3840702 (part 2 of 6)
Source: Rummagene, which extracts columns of genes from supplementary tables. Genes are given as human symbols even where the study used another organism, and not in the table's order.

Column: path0231-0063-sd14.xls-A_D-Unnamed_1
Caption: Detailed results of pairwise comparisons of differentially expressed gene between subtypes
Genes (2138): A1CF, A2M, AADAT, ABCA1, ABCB10, ABCC3, ABCC6, ABCD3, ABCE1, ABHD10, ABHD2, ABHD3, ABI3BP, ABLIM1, ACACB, ACAT1, ACE2, ACER3, ACKR1, ACKR3, ACOX1, ACSF2, ACSL3, ACSL4, ACSL5, ACSM3, ACSS2, ACTA2, ACTG2, ACVR1B, ACVR2A, ACVRL1, ADA2, ADAM12, ADAM19, ADAMTS1, ADAMTS12, ADAMTS2, ADAMTS9, ADARB1, ADCY7, ADD3, ADGRA3, ADGRF5, ADGRL4, ADH6, ADK, ADORA2B, ADRA2A, ADTRP, AEBP1, AFG2B, AGA, AGMAT, AGPAT5, AGR2, AGR3, AHCY, AHCYL2, AHNAK2, AIF1, AIF1L, AIFM1, AIFM3, AIMP1, AK3, AKAP1, AKAP12, AKR1C1, AKR1C2, AKR1C3, ALAS1, ALDH1A3, ALDH3A2, ALDOB, ALOX5, ALOX5AP, AMD1, AMIGO2, AMMECR1, AMOTL1, AMOTL2, ANG, ANGPTL2, ANK2, ANKH, ANKRD10, ANKRD12, ANKRD22, ANKRD9, ANLN, ANO1, ANO9, ANTXR1, ANTXR2, ANXA1, ANXA13, ANXA4, ANXA5, ANXA6, AOAH, AOC3, AOPEP, AP1AR, AP1G2, AP1S2, APBB1IP, APBB2, APOBEC3B, APOC1, APOD, APOE, APOL1, APOL2, APOL3, APOLD1, APP, APPBP2, APPL1, AQP9, ARAP3, ARF6, ARFGEF2, ARFGEF3, ARHGAP1, ARHGAP26, ARHGAP29, ARHGAP32, ARHGAP44, ARHGAP6, ARHGEF10, ARHGEF28, ARHGEF7, ARL1, ARL4C, ARLN, ARMCX3, ARMCX5, ARPP19, ARRDC3, ARSD, ARSL, ASAH1, ASAP1, ASCL2, ASMTL, ASPHD2, ASPM, ASPN, ASRGL1, ASS1, ATL3, ATM, ATP10B, ATP10D, ATP11A, ATP11C, ATP1A1, ATP1B1, ATP2A3, ATP2B1, ATP2B4, ATP6V0E1, ATP6V1A, ATP6V1C1, ATP7B, ATP8B1, ATP8B2, ATRX, AURKA, AUTS2, AVL9, AXIN2, AZIN1, B3GNT5, B3GNT7, BACE2, BAG2, BAIAP2L1, BARD1, BASP1, BBX, BCAS1, BCAT1, BCL11A, BCL11B, BCL2A1, BCL2L15, BCL6, BDH1, BDH2, BEX3, BEX4, BHLHE40, BHLHE41, BICD1, BID, BIK, BKGD, BLNK, BMP2, BMPR2, BNC2, BNIP3L, BOC, BORA, BPNT1, BRCC3, BTBD3, BTG3, BTN3A3, BTNL3, BTNL8, BUB1, BUB1B, C12orf57, C1GALT1, C1QA, C1QB, C1R, C1S, C1orf115, C1orf116, C1orf162, C1orf21, C2orf72, C3, C3AR1, C7, C9orf152, CA12, CA13, CA9, CAB39L, CACHD1, CACNA1D, CACYBP, CADM1, CALD1, CALHM6, CALML4, CALU, CAMK1D, CAMK2D, CAMK2N1, CAP2, CAPN15, CAPN5, CAPN8, CAPRIN1, CARD16, CARNMT1, CASK, CASP4, CASQ2, CASZ1, CAV1, CAVIN3, CBLC, CBR3, CBX6, CCDC183, CCDC186, CCDC3, CCDC47, CCDC69, CCDC80, CCDC85B, CCDC88A, CCDC92, CCL11, CCL18, CCL19, CCL2, CCL20, CCL28, CCL8, CCN1, CCN2, CCNA2, CCNB1, CCNB1IP1, CCNB2, CCNE2, CCNO, CCPG1, CCR1, CD209, CD248, CD40, CD47, CD53, CD74, CD9, CD93, CDC25A, CDC42BPA, CDC42EP3, CDC42EP5, CDC50A, CDC50B, CDC6, CDCA5, CDCA7, CDCA7L, CDH1, CDH11, CDH17, CDHR1, CDHR2, CDK10, CDK7, CDKN1A, CDKN1C, CDKN2AIP, CDKN2B, CDKN3, CDS1, CDS2, CDT1, CDX2, CEACAM1, CEACAM5, CEACAM6, CEACAM7, CEBPB, CEBPD, CEBPG, CENPA, CENPE, CENPH, CENPK, CENPN, CENPU, CENPV, CENPW, CEP15, CEP152, CEP20, CEP41, CEP55, CEP68, CERS6, CES2, CES3, CFAP263, CFAP68, CFI, CFL2, CFLAR, CFTR, CGNL1, CGREF1, CHCHD7, CHD7, CHDH, CHFR, CHGA, CHI3L1, CHKA, CHMP4C, CHN2, CHP2, CHPT1, CHRDL1, CHRNA3, CHST11, CHST15, CHSY1, CILP, CIRBP, CITED2, CKB, CKS2, CLCA1, CLCC1, CLCN2, CLCN3, CLDN1, CLDN11, CLDN2, CLDN3, CLDND1, CLIC2, CLIC4, CLIC5, CLMN, CLU, CLYBL, CMAS, CMBL, CMC1, CMTM3, CMTM4, CMTM7, CNN1, CNN3, CNOT1, CNRIP1, COBL, COBLL1, COG6, COL10A1, COL11A1, COL12A1, COL14A1, COL15A1, COL17A1, COL1A1, COL1A2, COL27A1, COL3A1, COL4A1, COL4A2, COL5A1, COL5A2, COL6A2, COL6A3, COL8A1, COL8A2, COL9A3, COLEC12, COQ2, COTL1, COXFA4L3, CPD, CPE, CPEB4, CPNE8, CPSF6, CPXM2, CREB3L1, CREBRF, CRTAP, CRYAB, CRYL1, CSE1L, CSGALNACT1, CSGALNACT2, CSPP1, CSRP1, CST1, CST3, CSTA, CSTF1, CTHRC1, CTNNB1, CTNND1, CTSB, CTSC, CTSD, CTSE, CTSH, CTSK, CTSL, CTSO, CTSS, CUL4B, CXADR, CXCL1, CXCL10, CXCL12, CXCL14, CXCL3, CXCL5, CXCL8, CXCL9, CXCR4, CYBB, CYBRD1, CYC1, CYP1B1, CYP2B6, CYP2S1, CYP3A5, CYP4X1, CYSTM1, CYTIP, DAB2, DAZAP2, DBN1, DCAF8, DCBLD2, DCHS1, DCN, DDC, DDHD2, DDIT4, DDR2, DDX21, DDX28, DEFA5, DEFA6, DEPDC1, DEPDC1B, DEPP1, DES, DGAT1, DGKQ, DHCR24, DHCR7, DHFR, DHRS11, DHRS9, DIAPH2, DIAPH3, DIDO1, DIP2B, DIP2C, DKC1, DKK3, DLAT, DLC1, DLG3, DLL1, DMAC1, DMBT1, DMD, DMXL2, DNAAF2, DNAAF9, DNAJB6, DNAJB9, DNAJC15, DNAJC9, DOCK11, DOCK4, DOK3, DPM1, DPT, DPYSL2, DPYSL3, DQX1, DSC2, DSCC1, DSE, DSG2, DSP, DST, DTL, DTWD1, DUOX2, DUSP1, DUSP10, DUSP16, DUSP6, DVL3, DYRK2, E2F5, EBP, EBPL, ECI2, ECM2, ECT2, EDEM3, EDIL3, EDNRA, EEF1E1, EFEMP1, EFEMP2, EFHD2, EFNA1, EFNA3, EFNB2, EGLN3, EGR1, EGR2, EHF, EIF1AX, EIF2S2, EIF3J, EIF4E, EIF6, ELAPOR1, ELK3, ELN, ELOVL5, ELOVL6, ELOVL7, EMILIN2, EMP1, ENAH, ENDOD1, ENGASE, ENO2, ENPP3, ENTPD1, ENTPD6, EPAS1, EPB41L3, EPB41L4B, EPB41L5, EPDR1, EPHB2, EPHB3, EPM2AIP1, EPSTI1, ERAP2, ERBB3, ERG28, ERGIC1, ERI2, ERMP1, ERO1A, ERRFI1, ESPN, ESRP1, ETFA, ETHE1, ETNK1, ETS1, ETS2, ETV4, EVPL, EXOC6, EXPH5, EZH2, EZR, F2RL1, F2RL2, FA2H, FAABTP, FABP4, FABP6, FADS1, FAM107A, FAM110C, FAM117B, FAM13A, FAM169A, FAM171A1, FAM221A, FAM3D, FAM43A, FANCA, FANCD2, FANCF, FANCI, FAP, FAR2, FASN, FAT1, FBLN1, FBLN5, FBN1, FBXO32, FBXO45, FCER1G, FCGR2A, FCGR2B, FDFT1, FDPS, FDXR, FEM1B, FEN1, FERMT1, FERMT2, FGD4, FGD6, FGF18, FGFBP1, FGFR1OP2, FGFR3, FGFRL1, FGGY, FGL2, FHDC1, FHL1, FIBIN, FIGNL1, FILIP1L, FKBP10, FKBP11, FKBP5, FLNA, FLNB, FLNC, FMOD, FMR1, FN1, FNBP1, FNDC1, FNDC3A, FNDC3B, FOCAD, FOSB, FOSL2, FOXA1, FOXA2, FOXF1, FOXM1, FOXN3, FOXO1, FREM1, FRMD4A, FRY, FRYL, FRZB, FSCN1, FSTL1, FUCA1, FUOM, FUT4, FUT8, FXYD3, FXYD6, FYB1, FYN, FZD1, FZD6, FZD7, G3BP1, G3BP2, GABRE, GADD45A, GADD45B, GALE, GALNT3, GALNT5, GALNT6, GALNT7, GART, GAS1, GAS7, GASK1B, GBP1, GBP2, GBP3, GCNT1, GCNT3, GDA, GEM, GEMIN4, GFM1, GFPT1, GFPT2, GGH, GHITM, GIMAP4, GINS1, GIPC2, GJA1, GJB1, GJB2, GLB1L2, GLCE, GLI3, GLIPR1, GLOD4, GLRX, GLS, GLT8D2, GLUL, GMDS, GMFB, GMNN, GNAQ, GNAS, GNB5, GNE, GNG11, GOLGA8A, GOLGA8B, GOLIM4, GOLM1, GPA33, GPALPP1, GPATCH4, GPD2, GPHN, GPNMB, GPR15LG, GPR160, GPR39, GPRASP2, GPRC5A, GPSM2, GPT2, GPX7, GPX8, GREM1, GRIN2D, GRM8, GRP, GRSF1, GRTP1, GSAP, GSDMB, GSDME, GSE1, GSKIP, GSN, GSR, GSTO2, GUCY1A1, GUCY2C, GXYLT2, H1-0, H2AX, H2BC21, HACD2, HACD3, HADH, HAPSTR1, HAVCR2, HBB, HBEGF, HCK, HDGFL3, HELLS, HENMT1, HEPH, HES4, HES6, HEXIM1, HEYL, HGD, HIF1A, HIGD1A, HILPDA, HJURP, HK2, HLA-C, HLA-DMB, HLA-DPA1, HLA-DPB1, HLA-DRA, HLTF, HMGB3, HMGCR, HMGCS1, HMGCS2, HNF4A, HNF4G, HNRNPDL, HOMER1, HOOK1, HOOK3, HOPX, HOXA11, HOXA13, HOXA9, HOXB13, HOXB5, HOXB6, HOXB8, HOXB9, HOXC6, HOXD10, HOXD8, HPGD, HPRT1, HSD11B1, HSD17B11, HSD17B6, HSDL2, HSP90AA1, HSPA13, HSPA1A, HSPA2, HSPA4, HSPA6, HSPA9, HSPB6, HSPE1, HTRA1, IAH1, ICA1, ICAM1, ID1, ID3, ID4, IDH2, IDI1, IDO1, IDS, IFI16, IFI27, IFI30, IFI44, IFI6, IFIT2, IFIT3, IFIT5, IFITM2, IFT74, IFT80, IGF1, IGF1R, IGF2BP2, IGFBP3, IGFBP4, IGFBP5, IGFBP7, IGSF6, IHH, IKBIP, IKZF1, IL10RA, IL17RB, IL17RD, IL1R1, IL1R2, IL20RA, IL22RA1, IL33, IL6, IL6ST, IL7, IL7R, ILDR1, IMPA1, IMPA2, INHBA, INO80D, INPP5F, INTS6, IP6K2, IQCE, IQGAP1, IQGAP2, IQGAP3, IRAG1, IRAK2, IRF6, IRF7, IRF9, IRS1, ISG15, ISLR, ISM1, ISX, ITGA2, ITGA6, ITGA7, ITGAV, ITGB1, ITGB1BP1, ITGB2, ITGB5, ITGB6, ITGB8, ITGBL1, ITIH5, ITM2C, ITPKA, ITPR3, ITPRID2, ITPRIP, ITPRIPL2, ITSN1, IVNS1ABP, IYD, JAG1, JAM2, JAM3, JAZF1, JCHAIN, JMJD1C, JPH1, JUP, KALRN, KANK2, KATNAL1, KCNE3, KCNH2, KCNK1, KCNK5, KCNMA1, KCNMB1, KCNMB4, KCNN4, KCNQ1, KCTD12, KCTD14, KCTD15, KDM1B, KDM7A, KDSR, KIF11, KIF13B, KIF16B, KIF21A, KIF23, KIF4A, KIF5B, KIF9, KIRREL1, KIT, KLF10, KLF3, KLF5, KLF7, KLHL24, KLHL3, KLHL5, KLHL6, KLK1, KLK10, KNTC1, KPNA2, KRCC1, KRT17, KRT20, KRT23, KRT8, LACTB2, LAD1, LAMA4, LAMA5, LAMB1, LAMP2, LAPTM5, LARP1B, LARP6, LARS2, LATS2, LBH, LBR, LCN2, LCP1, LCP2, LDB2, LDLRAD3, LEF1, LEFTY1, LGALS1, LGALS3, LGALS4, LGMN, LGR4, LILRB1, LIMA1, LIMCH1, LIMK2, LIN7C, LIPA, LIPH, LMAN1, LMCD1, LMNA, LMNB1, LMNB2, LMO4, LMOD1, LNX1, LONRF1, LOX, LOXL1, LOXL2, LPAR1, LPAR5, LPAR6, LPL, LPP, LRATD1, LRATD2, LRCH1, LRIG1, LRP4, LRP8, LRRC15, LRRC19, LRRC75A, LRRC8C, LRRFIP1, LSM5, LSP1, LSR, LTBP1, LTBP2, LTBP3, LTN1, LUM, LY6E, LY75, LYAR, LYPLA1, LYPLAL1, LYST, LZTFL1, MAB21L2, MACF1, MAD2L1, MAF, MAFB, MAGEH1, MALL, MAN1C1, MAN2A1, MANSC1, MAOA, MAP1B, MAP2K6, MAP3K20, MAP3K5, MAP3K8, MAP4K4, MAP7, MAP7D2, MAP9, MAPK13, MAPKAP1, MAPRE1, MARCKSL1, MARK3, MARVELD3, MASTL, MBNL1, MBNL2, MBOAT2, MCAM, MCCC2, MCM2, MCM3, MCM4, MCM6, MCTP2, MCUB, MCUR1, MDFIC, MDK, ME1, MECOM, MED14, MEDAG, MEF2C, MEGF6, MEIS1, MEIS2, MELK, MEP1A, MET, MFAP4, MFAP5, MFSD2A, MFSD6, MGAT4A, MGLL, MGP, MGST1, MIB1, MICAL2, MIER3, MIMS2, MIS18A, MITF, MKNK2, MLEC, MLLT10, MLLT3, MLPH, MMP1, MMP11, MMP14, MMP2, MMP28, MMP7, MN1, MOB3B, MOGAT3, MOXD1, MPC2, MPEG1, MPP7, MPZL2, MRPL13, MRPL23, MRPS25, MRPS28, MRPS30, MRPS9, MRS2, MSI2, MSN, MSR1, MSRB3, MT1E, MT1F, MT1G, MT1M, MT1X, MTFR1, MTHFD2L, MTMR11, MTMR2, MTR, MTURN, MUC1, MUC12, MUC13, MUC17, MUC2, MUC20, MUC4, MUC5B, MX1, MX2, MXD1, MXRA5, MYADM, MYB, MYC, MYEF2, MYEOV, MYH10, MYH11, MYL6B, MYL9, MYLK, MYO1A, MYO1D, MYO5A, MYO5B, MYO5C, MYO6, MYO7B, MYOCD, MYOF, MYRF, MYRIP, N4BP2L2, NAA15, NAA50, NAAA, NAB1, NABP1, NACC2, NADSYN1, NAMPT, NANS, NAP1L1, NAPEPLD, NBEAL2, NCAPD2, NCAPD3, NCAPG, NCAPG2, NCBP1, NCBP2, NCF2, NCF4, NCKAP1L, NCOA7, NCOR1, NDC1, NDE1, NDFIP2, NDN, NDRG2, NDRG3, NDUFS1, NEBL, NECTIN3, NEDD4L, NEDD9, NEK2, NEK4, NEO1, NEU1, NEXN, NFAT5, NFE2L3, NFIA, NFIB, NFIC, NFKBIA, NFYB, NGEF, NHSL1, NIBAN1, NID1, NID2, NIFK, NIN, NINL, NIPAL2, NKD2, NLN, NLRC3, NOL4L, NOLC1, NOS2, NOSTRIN, NOX1, NPC1, NPC2, NPHP3, NPM3, NPNT, NPR3, NPTX2, NQO1, NR1I2, NR2F2, NR3C1, NR3C2, NRARP, NRBP2, NREP, NRP1, NRP2, NSD2, NSMCE4A, NT5DC1, NTM, NTRK2, NUAK1, NUBPL, NUDT15, NUDT21, NUDT3, NUDT4, NUDT7, NUP62CL, NUP88, NUPR1, NUSAP1, NXN, NXPE1, NXPE4, NXT1, OAS1, OAS2, OGA, OGFOD3, OLFM4, OPA1, OSBPL8, OSMR, OSTM1, OTUD6B, OTULINL, OVOL2, P4HA1, PA2G4, PADI2, PAICS, PAIP1, PAK1, PALD1, PALLD, PAM, PANK1, PAPPA, PAPSS2, PAQR8, PARD6B, PARM1, PARP9, PARPBP, PARVA, PARVB, PATJ, PAWR, PAXIP1, PBLD, PBX1, PCBD1, PCBP2, PCCA, PCDH18, PCDHB14, PCK1, PCLO, PCMTD2, PCNA, PCNX4, PCP4, PCSK9, PDCD2, PDCD4, PDCD6, PDE4DIP, PDGFA, PDGFC, PDGFRA, PDGFRB, PDK1, PDK4, PDLIM2, PDLIM3, PDLIM4, PDLIM5, PDPN, PDSS1, PDZD8, PDZRN3, PELI2, PELO, PER1, PEX1, PF4, PFKFB2, PFKFB3, PFN2, PGAP4, PGGT1B, PGK1, PGRMC1, PHACTR2, PHACTR4, PHB1, PHF20, PHF20L1, PHGDH, PHLDA1, PHLDB2, PHLPP1, PHOSPHO2, PHYH, PI15, PI3, PIAS3, PICALM, PIGR, PIGW, PIGZ, PIK3AP1, PIK3C2A, PIK3CA, PIP5K1B, PITX2, PIWIL4, PKIA, PKIB, PKP2, PLA1A, PLA2G10, PLA2G2A, PLAAT4, PLAC8, PLAGL2, PLAT, PLAU, PLAUR, PLBD1, PLCB1, PLCB4, PLCG2, PLEC, PLEK2, PLEKHA2, PLEKHA6, PLEKHG1, PLEKHH1, PLEKHO1, PLEKHS1, PLGRKT, PLK1, PLK2, PLK4, PLLP, PLN, PLOD2, PLPP1, PLPP5, PLPP6, PLS1, PLS3, PLSCR1, PLTP, PMEPA1, PMP22, PNISR, PNLIPRP2, PNMA2, PNPLA4, POC1B, POF1B, POFUT1, POLE2, POLQ, POSTN, POU2AF1, PPA2, PPARA, PPAT, PPIA, PPIF, PPP1R11, PPP1R12A, PPP1R14C, PPP1R14D, PPP1R16A, PPP1R18, PPP1R9A, PRC1, PRDX5, PRELID3B, PRELP, PRICKLE1, PRKACB, PRKCA, PRKD3, PRKX, PRLR, PRMT3, PRMT5, PRMT6, PRNP, PROM1, PROM2, PROS1, PRPS2, PRR15, PRR5L, PRRC2C, PRRX1, PRSS23, PRSS3, PRSS8, PRUNE2, PRXL2A, PSAP, PSAT1, PSEN1, PSME3, PSMG1, PTAFR, PTCD3, PTGER4, PTGES, PTGR3, PTGS2, PTN, PTP4A1, PTP4A3, PTPN12, PTPRC, PTPRD, PTPRE, PTPRF, PTPRR, PTTG1, PUDP, PUS1, PUS7, PWWP2B, PYGB, PYGL, QKI, QPRT, RAB11A, RAB11FIP1, RAB11FIP2, RAB11FIP3, RAB11FIP4, RAB23, RAB25, RAB27A, RAB27B, RAB31, RAB3IP, RAB40B, RAB5IF, RAB8B, RABL6, RAC2, RACGAP1, RAD18, RAI14, RAI2, RALGAPA2, RAMP1, RANBP9, RAP1GAP, RAPGEF5, RAPGEFL1, RAPH1, RARRES1, RASEF, RASGRF2, RASSF4, RASSF6, RASSF8, RAVER2, RB1, RBCK1, RBM15, RBM47, RBMS1, RBMS3, RBMX, RBP1, RBPJ, RBPMS, RCAN1, RCAN2, RCBTB1, RCN3, RCOR1, RDX, RECQL, REG1A, REG1B, REG4, REPIN1, REPS2, RERE, RETNLB, RETREG1, RFC4, RFLNB, RFX7, RGCC, RGMA, RGMB, RGS1, RGS16, RGS5, RHBDL2, RHEB, RHOA, RHOB, RHOF, RHOJ, RHOQ, RHPN2, RIDA, RIGI, RILPL2, RIN2, RIOK3, RMND5A, RNASE1, RNASE4, RNF128, RNF144B, RNF145, RNF146, RNF186, RNF213, RNF43, RNLS, ROBO1, ROMO1, RPA3, RPL13, RPL22L1, RPL39L, RPS21, RPS24, RPS27L, RPS6KA2, RPS6KA3, RPS6KC1, RRAGD, RRBP1, RRM1, RRM2, RSL1D1, RTL8A, RTN1, RTN4, RUBCNL, RUNX1, RUNX2, RUNX3, RUVBL2, S100A11, S100A2, S100A4, S100P, SACK1H, SAMD12, SAMD5, SAMD9L, SAMHD1, SAPCD2, SASH3, SATB1, SATB2, SCARB1, SCD5, SCIN, SCNN1A, SCNN1B, SCPEP1, SCRN1, SDC1, SDC2, SDC3, SDCBP2, SDCCAG8, SDR16C5, SEC23B, SEC62, SEH1L, SELENBP1, SEMA3A, SEMA3C, SEMA5A, SEMA6A, SEMA6D, SEPTIN6, SERBP1, SERINC1, SERINC2, SERP2, SERPINB1, SERPINB9, SERPINE1, SERPINE2, SERPINF1, SERPING1, SETBP1, SFN, SFRP1, SFRP2, SFRP4, SFXN4, SGCB, SGK1, SGMS2, SGPP2, SH2B3, SH3BGRL, SH3BGRL2, SH3BGRL3, SH3BP5, SH3KBP1, SH3RF1, SHH, SIAE, SIGLEC1, SIGMAR1, SIK1, SIK3, SINHCAF, SIRAL1, SKA2, SKA3, SLA, SLAMF8, SLBP, SLC11A1, SLC11A2, SLC12A2, SLC16A1, SLC16A9, SLC17A4, SLC17A9, SLC19A2, SLC20A1, SLC22A15, SLC22A5, SLC25A13, SLC26A2, SLC26A3, SLC2A1, SLC2A3, SLC35A3, SLC35B3, SLC38A1, SLC39A6, SLC39A8, SLC40A1, SLC43A3, SLC44A1, SLC52A3, SLC5A1, SLC66A3, SLC6A14, SLC6A6, SLC6A8, SLC7A1, SLC7A11, SLC7A8, SLCO1B3, SLCO2B1, SLCO3A1, SLCO4A1, SLF1, SLFN11, SLIRP, SLIT2, SLIT3, SLPI, SMAD4, SMAD6, SMAD7, SMAGP, SMAP2, SMARCA1, SMARCA2, SMC1A, SMC2, SMC4, SMCO4, SMOC2, SMYD2, SNAI2, SNRPB, SNRPF, SNTB2, SNX10, SNX5, SOAT1, SOCS3, SOCS5, SOD2, SORBS1, SORBS2, SORL1, SOX4, SOX9, SP100, SP110, SPAG1, SPAG5, SPARC, SPATA2, SPIN1, SPIN4, SPINK1, SPINK4, SPINT1, SPIRE1, SPIRE2, SPOCK1, SPON1, SPOP, SPP1, SPRED1, SPRED2, SPSB1, SPTLC1, SPTLC2, SPTSSA, SQLE, SQOR, SRD5A1, SRD5A3, SRGAP2, SRGN, SRI, SRPK1, SRPX, SRPX2, SRSF6, SSBP2, SSPN, SSR1, ST3GAL1, ST6GALNAC1, STAMBPL1, STAT3, STC1, STEAP1, STIL, STING1, STK17A, STK24, STK38L, STK39, STMN3, STRBP, STS, STX16, STX2, STX3, STXBP1, STXBP6, STYK1, SUDS3, SULF1, SULF2, SULT1A1, SULT1B1, SULT1C2, SULT2B1, SVIL, SWAP70, SYBU, SYK, SYNCRIP, SYNE2, SYNM, SYNPO2, SYT13, SYTL2, TACC1, TAF15, TAFA5, TAGLN, TANC2, TAOK1, TASOR, TBC1D9, TBL1X, TBX3, TC2N, TCEA3, TCEAL4, TCEAL9, TCF12, TCF4, TCF7L2, TCFL5, TCIM, TDP2, TEAD2, TENT5C, TFAM, TFAP2A, TFB2M, TFCP2L1, TFF3, TFRC, TGFB3, TGFBI, TGFBR1, TGFBR2, TGFBR3, TGM2, TGS1, THBD, THBS1, THBS2, THBS4, THEM6, THEMIS2, TIA1, TIMP1, TIMP2, TIMP3, TINAG, TIPE1, TJP1, TJP3, TK1, TLCD3A, TLCD4, TLE1, TLN1, TM6SF1, TM9SF2, TM9SF3, TMC4, TMC5, TMED4, TMED5, TMEM106C, TMEM119, TMEM123, TMEM135, TMEM144, TMEM168, TMEM200A, TMEM230, TMEM267, TMEM33, TMEM37, TMEM41B, TMEM43, TMEM45A, TMEM45B, TMEM47, TMEM54, TMEM64, TMEM68, TMEM97, TMPO, TMPRSS2, TMPRSS4, TMTC1, TMX4, TNC, TNFAIP3, TNFAIP6, TNFAIP8, TNFRSF11A, TNFSF10, TNFSF13B, TNIK, TNNC2, TNS1, TNS4, TOB1, TOGARAM1, TOM1L1, TOMM70, TOP1, TOP2A, TOX3, TP53I3, TP53INP1, TPBG, TPD52, TPM1, TPM4, TPP1, TPSAB1, TPX2, TRA2A, TRAF5, TRAK1, TRIB1, TRIB2, TRIM2, TRIM22, TRIM24, TRIM31, TRIM33, TRIM36, TRIP13, TRIP6, TRIQK, TRNT1, TRPM6, TSC22D3, TSHZ2, TSHZ3, TSPAN1, TSPAN12, TSPAN13, TSPAN2, TSPAN6, TSPAN8, TSPYL4, TTC14, TTF2, TUBB2A, TUBB6, TUBE1, TUBG1, TUFT1, TWF1, TWIST1, TWSG1, TXN, TXNDC16, TXNIP, TYMS, UBE2C, UBE2E2, UBE2Q2, UBR5, UCHL3, UGCG, UHMK1, UHRF1, UNC13B, UNC5B, UNC5CL, UPP1, USH1C, USP1, USP32, USP34, USP38, UTRN, VANGL1, VANGL2, VAV3, VCAM1, VCAN, VDR, VEZT, VIL1, VILL, VIM, VIP, VIPR1, VPS13A, VSIG2, VWA5A, WARS2, WASF1, WBP4, WDR19, WDR4, WDR43, WDR47, WDR77, WEE1, WFDC1, WFS1, WIPF1, WNK2, WNK4, WSB1, WT1, WWC3, WWTR1, XAF1, XK, XPNPEP2, YAE1, YAP1, YIPF5, YTHDF1, ZBED4, ZBTB20, ZBTB4, ZC3H12A, ZC3H12C, ZC3H13, ZCCHC10, ZCCHC24, ZDHHC23, ZDHHC3, ZDHHC9, ZEB1, ZEB2, ZFP36, ZFP36L1, ZFPM2, ZG16B, ZIC2, ZMAT1, ZMAT3, ZMYM6, ZNF117, ZNF239, ZNF275, ZNF395, ZNF423, ZNF503, ZNF518A, ZNF518B, ZNF521, ZNF532, ZNF559, ZNF618, ZNF655, ZNF697, ZNF703, ZNF814, ZNF823, ZNF83, ZNF862, ZNRF3, ZSCAN18, ZWINT, ZYG11B, ZZEF1
